Paper: PMC7817106
Source: Rummagene, which extracts columns of genes from supplementary tables. Genes are given as human symbols even where the study used another organism, and not in the table's order.

Column: abe2116_Table_S2.xlsx-Sheet1-Table_S2_Proteins_differentially_binding_to_TUBEs_upon_OTUD5_depletion
Caption: Table S2
Genes (127): ACTL6A AIMP1 AKAP17A ARID1A ARID1B ATXN2L CARM1 CBLL1 CBX3 CDCA7L CDK11B CEBPZ CECR2 CHD2 CIRBP CLASRP CNOT1 CNOT12 COPS5 COPS6 CPSF4 CSTF2T CUL2 CUL3 CWC25 DDB1 DDX42 DDX49 DDX50 DDX54 DHX36 DHX8 DIDO1 DMAP1 DPF2 DSP EBNA1BP2 EEF1D EEF1E1 EIF3K ERBB2 EXOSC3 FAM76B FLII FMR1 GNL2 GTPBP4 HCFC1 HDAC2 HEATR1 HELLS HMGA1 IGF2BP2 IMP3 IPO7 IQGAP1 JARID2 KHDRBS3 KNOP1 KPNA6 MBD5 MCM6 MDC1 MEN1 MMS19 MTA1 NAMPT NDC1 NOC2L NOP16 NOP58 NPEPPS NUMA1 NUP107 NUP133 NUP160 NUP205 NUP210 NUP85 NUP93 NXF1 ORC5 PAXBP1 PCNA PDK1 PELP1 PHF5A PNO1 POLR2A PPAN PPIL1 PSMD5 PTGES3 PWP2 RAD50 RAE1 RANBP1 RANBP2 RBM15B RBM25 RNPS1 RRP36 SALL4 SAP18 SF3B5 SMARCA4 SMARCB1 SMARCD1 SMC1A SMC3 SMCHD1 SNRNP200 SPEN SQSTM1 SSRP1 TEX10 THOC2 TOP2B TOR1AIP1 TSLIG3B UBR5 UGDH UPF1 UTF1 WDR82 ZC3HAV1 ZGPAT

Column: abe2116_Table_S3.xlsx-Sheet1-Table_S3_Proteins_physically_interacting_with_OTUD5_in_self_renewing_and_differentiating_hESCs
Caption: Table S3
Genes (556): AAAS ABCF1 ABRAXAS2 ACACA ACACB ACADM ACIN1 ACLY ACTL6A ACTL6B ACTR2 ADD1 ADD3 ADRM1 AFDN AHCTF1 AHCY ALDH1B1 ALDH7A1 ANXA2 APOE ARAP1 ARHGAP35 ARID1A ARID1B ARMC8 ARPC1B ARPC2 ATP5F1A ATP5F1B BABAM2 BAG6 BMS1 BRCC3 BUB1 BUB1B BUB3 CAD CBS CBX3 CBX5 CCAR1 CCNB1 CCT4 CCT8 CDC5L CDC73 CDK1 CDK2 CDK3 CDK4 CECR2 CFL2 CHAF1B CHD4 CHTF18 CKAP5 CLPX CMAS CNBP CNOT1 CNOT12 CNOT2 CNP COTL1 CPSF1 CPSF7 CREBBP CRKL CRMP1 CSNK1A1 CSNK1A1L CSNK2A1 CSNK2B CSRP1 CSRP2 CSTF3 CTNNB1 CUL3 DAP3 DAZAP1 DDX1 DDX17 DDX18 DDX27 DDX39A DDX3Y DDX42 DDX46 DDX50 DDX6 DENND4A DHX30 DHX36 DICER1 DIS3 DLD DNAJA1 DNAJB6 DNAJC8 DNM2 DPY30 DYNLL1 DYNLL2 E2F7 EDF1 EEF1D EEF1G EEF2 EFTUD2 EIF2AK2 EIF3K EIF5A2 ELAVL1 ELOC ELP1 ENO1 EP300 EPB41L2 EWSR1 EXOSC1 EXOSC2 EXOSC6 EXOSC8 EXOSC9 EZR FASTKD2 FAU FBLIM1 FEM1B FHL2 FHOD1 FIP1L1 FKBP4 FLII FUBP3 FXR1 GADD45GIP1 GAPDH GATAD2B GEMIN5 GET3 GET4 GID8 GJA1 GLRX5 GLYR1 GNAI2 GNAI3 GNAS GNL3 GPC4 GPC6 GPX4 GRB2 GSTP1 GTF2B GTF2I H1-2 H1-4 H1-5 H2AC25 H2AC6 H2AZ1 H2AZ2 H2BC11 H2BC12 H2BC14 H2BC15 H2BC17 H2BC18 H2BC21 H2BC26 H2BC3 H2BC5 H2BC9 HCFC1 HDAC1 HDAC2 HDLBP HINT1 HMGA1 HNRNPA1L2 HNRNPCL2 HNRNPH3 HNRNPUL1 HNRNPUL2 HSP90AA1 HSPA1A HSPA1B HSPA4 HSPA4L HSPH1 HUWE1 IGF2BP2 IGF2R ILF2 IMPDH2 IPO5 IQGAP1 IRF2BPL JDP2 JPT1 JUP KARS1 KCTD5 KDM1A KEAP1 KHDRBS1 KHDRBS2 KHSRP KIF4A KPNA2 KPNA5 KPNB1 KRI1 KRT13 KRT18 KRT6A KRT76 LARS1 LLPH LONP1 LRRC59 LUC7L2 LUZP1 LYN MAEA MAGED1 MAGED2 MAP3K7 MAPK6 MAPKAPK5 MBD3 MCM2 MCM3 MCM4 MCM5 MCM6 MDH2 MED1 MED14 MED16 MED17 MED24 MED25 MED4 MEX3A MGA MKI67 MOB1B MSH2 MSH6 MSN MTA3 MTREX MYBBP1A MYCBP2 MYEF2 NACA NAP1L4 NASP NCBP1 NCBP2 NME2 NONO NOSIP NPEPPS NUDC NUFIP2 NUMA1 NUP133 NUP153 NUP155 NUP214 NUP50 OGA OGDH OGT OLA1 OPA1 OTUD5 PA2G4 PABPC1L PAF1 PARP1 PAWR PCBP1 PCBP3 PCNA PDCD4 PDHA1 PDHB PDIA3 PEG10 PELP1 PEPD PFN1 PGAM2 PHAX PHB1 PHB2 PKM PLCB3 PLK1 PLS1 PNN POLD1 POLD3 POLDIP3 POLR1C POLR1G POLR2A POLR2B POLR2C POLR2E PPIA PPIB PPL PPP1CA PPP1CB PPP1CC PPP1R12A PPP2CA PPP2CB PPP2R1A PPP2R2A PPP2R5E PRDX6 PRKDC PRMT1 PRPF19 PRPF8 PRRC2A PSMA1 PSMA2 PSMA3 PSMA5 PSMA6 PSMA7 PSMA8 PSMB1 PSMB2 PSMB3 PSMB4 PSMB5 PSMC2 PSMC3 PSMC5 PSMD1 PSMD12 PSMD13 PSMD14 PSMD3 PSMD4 PSMD5 PSMD6 PSMD7 PSMD8 PTBP2 PTGES3 PUF60 PWP1 RALY RAN RANBP1 RANBP2 RANBP9 RANGAP1 RARS1 RAVER1 RB1CC1 RBBP4 RBM14 RBM3 RBM34 RBM39 RBM4 RBMXL1 RBPMS RCC2 RCL1 RCN2 REST RFC2 RGPD3 RGPD8 RHOA RNF114 RNF126 RO60 RPA1 RPA3 RPL10 RPL11 RPL13 RPL13A RPL15 RPL17 RPL23 RPL26 RPL30 RPL35 RPL36 RPL37A RPL5 RPL6 RPL7A RPL9 RPS13 RPS14 RPS15A RPS25 RPS26 RPS27 RPS27L RPS28 RPS9 RRM1 RRP12 RSL1D1 RTCB RTN4 RTRAF RUVBL1 RUVBL2 SALL4 SARNP SART1 SART3 SCAF11 SCRIB SERBP1 SF1 SF3A1 SF3A2 SF3A3 SF3B1 SF3B2 SF3B3 SF3B6 SFPQ SHMT2 SIN3A SLC2A1 SLC3A2 SMARCA1 SMARCA5 SMARCB1 SMARCC1 SMARCC2 SMC1A SMC3 SMU1 SNAP23 SNRNP200 SNRNP40 SNRNP70 SNRPA1 SNRPC SNRPE SNRPN SNU13 SON SPIN2A SPIN2B SPIN4 SPTBN4 SRC SRGAP2 SRP14 SRRM2 SRRT SRSF11 SRSF2 SRSF4 SRSF5 SRSF6 SRSF7 SRSF8 SRSF9 SSB STEEP1 STIP1 STRAP STRBP SUB1 SUMO2 SUPT16H SUPT4H1 SUPT5H SYMPK SYNE2 TAB1 TAF10 TAF4 TARDBP TCEA1 TCEAL4 TCOF1 TCP1 THOC6 TJP1 TJP2 TKT TMPO TNPO1 TOP2A TPI1 TRIM24 TRIM33 TRIOBP TSLIG3B TSR1 TUBA1A TUBA1C TUBB2B TUBB4A TXNRD1 U2AF2 U2SURP UBA1 UBAP2L UBE2K UBE2V2 UBR2 UBR4 UBR5 UGP2 UMPS UPF1 USP11 USP15 USP7 UTRN VCP VDAC1 VDAC2 VDAC3 WDR26 WDR6 WTAP XRN2 YBX2 YBX3 YWHAB YWHAE ZC3H18 ZC3H4 ZC3HAV1 ZFTRAF1 ZMYM2 ZNF114 ZNF687 ZRANB2 ZYX

Column: abe2116_Table_S4.xlsx-Sheet1-Table_S4_High_probability_targets_of_OTUD5
Caption: Table S4
Genes (36): ACTL6A ARID1A ARID1B CECR2 CNOT1 CNOT12 CUL3 DDX42 DDX50 DHX36 EEF1D EIF3K FLII HCFC1 HDAC2 IGF2BP2 IQGAP1 MCM6 NPEPPS NUMA1 NUP133 PELP1 POLR2A PSMD5 PTGES3 RANBP1 RANBP2 SMARCA4 SMARCB1 SMC1A SMC3 SNRNP200 TSLIG3B UBR5 UPF1 ZC3HAV1
